Gene lists read by software from the paper's tables and supplementary files (Rummagene). Names were converted to human gene symbols, whatever the organism studied; row order is not kept.

Genes (59): SMYD2, VASP, RB1, PTPRJ, EDN2, CCND3, LPP, ITPKA, ITSN1, MYL9, NPAS2, PER1, DUSP1, DGKI, COL8A1, ACTN1, RRAS, ANXA2, PTPN1, SDC3, BTC, RAF1, MAPK1, S100A10, DCN, BAMBI, CAPN2, EPS8, TGFBR2, C3, PDGFB, COL5A1, COL4A4, SGK1, C2, SNTA1, EFNB2, IRS2, TGFBR1, LUM, TGFB2, RUVBL2, PPP2CB, EGFR, CHRDL1, SERPINE1, CTTNBP2, PLCB3, COL4A3, ITPK1, EDN1, KRT8, CHRD, ZFP36, C4A, CALM1, TSC22D3, TERT, PPP1CB
Column: srep35671.nxml--Name
Caption: These interactions are well captured by the community structure (communities C1–C4) (Fig. 4 and **Table 2**)  List of genes in network communities upregulated by dexamethasoneC1:RAS/MAPK signallingDUSP1TSC22D3CCND3EFNB2SGK1ZFP36KRT8SMYD2ITSN1CAPN2RRASRB1RAF1MAPK1C2:Actin cytoskeleton regulationTGFBR1CHRDSERPINE1PER1CTTNBP2CHRDL1TGFB2NPAS2VASPTGFBR2LPPMYL9PPP1CBACTN1PPP2CBBAMBIC3:Integrin binding and extracellular matrix organizationDCNIRS2COL4A3PTPN1COL4A4TERTLUMCOL8A1PTPRJPDGFBEPS8RUVBL2BTCCOL5A1SDC3EGFRC4:Calcium signallingSNTA1DGKIEDN1S100A10ITPK1ITPKAEDN2ANXA2CALM1PLCB3

Genes (63): SYNJ2, IL11, F2RL2, CCND2, COL6A3, MMP2, SEMA3C, DUSP10, TNF, COL14A1, DPP4, CSF2, FTL, VEGFC, CD82, FDXR, ADAM12, CDKN1C, BBC3, CYP24A1, IL6, DYRK2, BDKRB2, TNFAIP8, NR1D2, ITGA1, TP53BP2, FOSL1, PIK3CD, SEMA3A, FGF5, GDNF, MAPK10, VEGFA, COL27A1, IGFBP3, MCHR1, CDKN2B, HDAC9, HBEGF, CCL2, CDK4, FGFR4, KITLG, IL23A, GDF15, CXCL12, DNM1, ICAM1, TRAF1, NRP2, TSPYL2, VCAM1, HMOX1, INPP5D, LIF, SOX4, PLAU, ADAMTS1, VDR, TP53, TGFBI, FGF2
Column: srep35671-s5.xls-Supplementary_Table_4-Supplementary_Table_4_List_of_genes_in_the_dexamethasone-downregulated_gene_network
Caption: Supplementary Table 4

Genes (2027): FAM241A, HECTD2, JPH2, CAPN1, GCNT1, TNFRSF9, ZNF608, COL7A1, TYMP, AP1M1, SYT14, SPOCK1, NANS, KLF9, MAP3K7CL, FERMT2, VDAC3, NBPF12, AGPAT3, AVEN, MTCH2, LOXL4, KAT2B, TRABD2B, CPNE7, SLC35G1, KLF7, PIGZ, ANXA8, ENPEP, OGDHL, CCNYL1, LRIG3, TLN2, FOXC2, PARD3, AGTPBP1, SLC60A2, KIZ, MMP2, SH3BGRL2, FAM193B, HS3ST3B1, CDR2L, MEX3A, FDFT1, HLX, PPP1CB, MCMBP, LSS, FAM227A, ARHGAP31, SLC38A1, RPS6KA1, GSPT1, ICAM1, RABGAP1L, DTNA, IKBIP, ABLIM1, TRPC4, BEX4, RTN4R, CRPPA, ZNF3, VCL, PRKACB, ARAP1, RAP1GDS1, TSNAXIP1, NUDT4, ADAM8, GFRA1, CLEC4E, MYRF, OR2I1, COQ8A, RNF144B, AP1AR, KLHL4, EEF1A1, ARHGAP18, SLCO2A1, CAMK1D, TGFBR1, GM2A, ZNF260, EHD2, KCNS3, AMPD3, USP3, CREBRF, BTBD19, STX12, EFNB2, ASAH1, IL1R1, MYADM, PDE10A, MAPKBP1, MYO10, ADCK2, GNAQ, ADCY9, INPP5F, CALD1, OXSR1, YJEFN3, CCDC146, ASRGL1, SIRAL1, PROS1, DRAP1, BEND7, MAMDC2, SGK1, LSAMP, LOXL3, CALCRL, ABCB10, POTEJ, DERA, GDPD1, TMEM130, DYRK3, TBC1D19, RIPOR3, NCF2, DUSP10, SLC22A5, NEFL, USP12, NATD1, DIXDC1, B3GAT3, OTUB2, PAM, ZNF836, UCP2, CFAP44, LOXL1, IL11, CCDC148, DCN, RNASET2, TOM1L2, KIF23, NT5DC3, FUT9, BIRC3, LRRC59, GRAMD2B, FAM107B, MRTFA, SEMA4G, ARRDC3, RASSF3, ATG16L1, ANTXR2, HOXD8, POLN, PLEKHF2, PROSER2, PSTPIP2, ZNF697, OBSCN, DLG1, MDK, SEMA6B, NECTIN1, RAP2B, FLG, SOX4, RASSF7, CXCL3, C20orf96, SELENOW, SLC25A43, CFAP58, KRT8, IFIT2, CHRDL1, CYYR1, CASP10, GMPR, PHLDA1, BAG2, BDKRB2, SORBS3, KDELR3, F12, WWTR1, NEURL3, GHITM, NPPB, FAM131B, HPRT1, STK38, NANOS1, LRRC41, TWIST1, TYRO3, PTPN13, SLC16A3, PLLP, IGFBP4, ABCA5, ZC3H7B, ANXA6, ZFAND5, NAV3, ABCB1, PRXL2B, PLOD2, CAP1, HMCN1, FAR1, FGF1, PCSK5, SHMT2, DSC3, DMAP1, HRNR, MDM2, INPP5D, SALL1, ZFP36, MOB3A, TRIM56, ZNF714, TCEAL4, DCLK2, PABPC1L, ZNF248, RBP5, GAB2, TNC, CNTNAP1, EDN1, UBA6, DUSP4, MAP3K8, SLC9A7, SPON1, MST1, TSC22D1, BAIAP3, CNN1, GJA1, RAB27A, TPM3, OSBPL10, AMD1, SLC20A2, CDC20, REPS2, NFIC, FAT4, ATP1B3, USP25, DOCK7, DLG4, GALNT10, KRT15, ADSS1, SIK1, PEG10, EFNA4, TUSC1, GPRASP1, HACD2, PDE1C, ADAMTS5, DPF3, YAE1, BCAR3, NOP53, FGD6, PTGES, ARID5A, TRIP6, AFAP1, ZNF821, SEMA3C, ZNF444, IFITM3, RASA1, ADAMTSL3, ING4, SNX33, LHX1, HSPB1, VAMP3, SIPA1L2, SORT1, PDLIM4, SHROOM3, LCA5, TPM2, BMF, LZTS3, ADAMTS1, RSKR, ME1, LRATD2, HPCAL1, HEG1, LTB4R2, TMCC2, NEU1, CNN2, UGP2, INSIG2, BLVRA, COBLL1, GPR68, SH3BP1, CDH4, TOMM7, USP2, ARL4C, MOB3C, SDC3, C1orf198, EMD, TLR5, DENND11, CUL4B, IER3, SLC5A3, LRFN4, ACIN1, UBB, SOX5, PKP2, OCIAD2, DDAH1, SIAH2, CCDC68, ANO8, MGST3, WDR73, KIF26B, MCAM, OTUD1, PLEKHA7, CERKL, FRMPD3, TBC1D4, CREB3, BDNF, ALX1, HS3ST1, TMEM86A, TCAF2, NR2F2, P4HA3, AZIN2, CNOT12, YIF1B, ALDH1A3, HACD1, SLC17A5, PRXL2A, POTEE, RNF150, PER2, CENPI, ELF3, IGFBP3, STYK1, MMP16, PRKACA, PINLYP, FOXL1, ANK3, TLL1, COL27A1, MORF4L2, ACKR3, SGCB, LOXL2, IMPDH1, CADM1, ZNF740, ERGIC1, KRTAP2-3, THOC7, TACC2, CATSPER2, CRYBG1, COX5A, SULT1C4, TCN2, PTPRK, GCNT3, STIL, CYLD, COA8, LRP4, RAB4B, MSMO1, YPEL3, CFTR, FAM229A, TGFB2, TNFRSF19, PCYOX1, LIPA, VNN1, KCNIP3, MCC, MOK, POLH, ANXA8L1, EPB41L3, HES4, HOXC11, SMTN, GPRASP3, CSDC2, TENT5B, MAB21L3, ZNF462, DMKN, TESK2, ODAD2, GALK1, MAP3K1, RBM24, HBEGF, ELAPOR1, RPL34, IRGQ, FRMD5, DNAI3, TSNARE1, PER3, WNK4, EPS8, PBX3, C3orf52, ADAMTSL4, ROR1, ZNF655, TSPAN2, ZYX, DNAJB4, KRT18, TUBB6, UBAP2, SAT1, MAPRE1, LRRC42, ZNF83, CXXC5, TMX4, SLC25A24, EEA1, ZFHX4, ZDHHC8, EPDR1, CELSR1, PARP4, IDS, RAB3D, TTLL11, JCAD, MTHFD2, KIFC2, ANOS1, RNF14, WNT2B, PTGFRN, CCNA2, DIAPH2, FRMD4B, IRAK2, B3GNT5, SNX2, WDR5B, TMEM181, VEGFC, SLC41A1, ZNF853, SHC4, ALDH1B1, KIF13B, CRISPLD1, SHANK2, VDAC1, PGAP1, RTL8C, CPD, FAM222B, AIDA, STK25, GNPNAT1, SDK1, SBK1, ZNF316, CTPS1, ATAT1, HK1, IZUMO4, MOSPD1, PBXIP1, TEAD1, MMP14, SGMS2, ODC1, DPYSL3, GBP1, FOXO4, YPEL5, TXNDC15, WDR41, PDLIM5, MYEOV, CDH11, PTGER2, TGIF1, CCBE1, PRSS23, TGFBR2, EMILIN2, CXCL12, PKN1, SLC22A15, OPHN1, SOX17, AP3S1, EEIG1, LMNA, FAF1, MDGA1, ZNF395, APBB1IP, TRAM1, ADGRL4, PCMTD1, GNB3, SYNPO2, C11orf68, ANXA2, COXFA4L3, FGD4, ARPC1B, MEGF6, ANXA1, FLNB, KRT7, SMC6, ERV3-1, PBX2, CAPG, SCD, UBE2A, TLE4, DDX39B, TMEM109, FGF2, BRPF3, MOXD1, ZFYVE21, MAP3K14, IDH1, STIM1, CHST11, CCDC85B, DYRK1B, IER5, PLEKHG4, LOX, PTMS, LOC102724560, ELOVL6, SNX10, TAGLN, BAG3, NBN, ME3, NIPSNAP1, FBN1, ENTPD7, C1R, TOP2A, DTX2, SLC29A1, PLA2R1, SPNS2, UQCRH, COL16A1, COL8A1, PCSK9, POLG, TMEM87B, CTSO, BCAT2, GDF6, GADD45G, GALNT14, SUSD4, ANGPTL4, NAAA, FSCN1, MXI1, GGH, FDPS, TEF, HAVCR2, BMP4, ZKSCAN8, KCNMA1, TSPO, TUBA1B, MYBL1, LRP11, NTPCR, ABCA3, AGFG2, ZEB1, ADAMTSL1, TMEM47, CHMP1B, VPS41, GCNT4, PCMT1, DBI, HYKK, OXA1L, RAD51, AK4, CWC25, CD99L2, TPX2, IGSF3, CEP78, KANK1, CDV3, XKR7, CDC42BPG, ABCB4, EFCAB13, ADGRB3, EFNB3, VCF2, NEXN, TCEAL1, PIK3IP1, SOS2, SLC25A4, ACTN1, SLC2A4RG, FRY, DNAH1, SSC5D, ADA, UBE2N, PCDHGC3, SAMD1, PDGFB, GDF15, BRIP1, PALM, F3, RAB6B, SLFN5, SNN, CRYL1, FKBP5, VEPH1, KLF13, CD109, RPL31, UQCRHL, GREM1, SEMA7A, IFI16, ECPAS, PODXL, CNTN6, ACOX3, TFCP2L1, G0S2, FNDC10, USP51, AXIN2, SERPINB7, KNL1, APOL1, MVD, ALPK2, PYROXD2, TNFRSF1A, FTL, RAD9B, FKBP7, TCEAL3, HYAL3, SPRY2, ADK, CDKL1, IFITM2, CP, ROCK1, PRDM8, ANGPTL2, STX3, SEC14L2, CXCL5, AGPAT4, EBPL, TRIM8, ZNF496, CASP8, ARHGEF39, ZDHHC3, BTN3A2, DIAPH3, PLCE1, ELP2, SQLE, IRF2BPL, KLF5, FAT3, FMO4, SDSL, KDM8, LIN52, NALF1, RNF43, PTPRS, CALM1, TMEM132A, NEDD4L, AHNAK, PRTG, QKI, MEGF9, DNAJB5, CREB5, STARD13, SLC25A1, STX1B, CARS2, TPM4, KCNJ15, COL6A1, HOXD1, LRRC17, TSPAN33, KPNA3, MB21D2, SERTAD4, DSTN, SCFD1, FOXD2, KCNJ12, SMURF2, BMP8B, DAW1, TMEM237, MGAT5, GTF3C6, POPDC1, DCAF8, MIOS, SH3BP5, CDH2, FOSL1, BEST3, PLOD1, GPX3, PPP1R15A, SEMA3A, FEZ1, SLC25A23, TGFBRAP1, FUCA1, ULK2, TUBB2B, LMF2, FGFR4, SLC26A2, LPXN, TSPAN6, TMPRSS2, CASP4, TTC39B, HMGA1, DENND2B, RWDD1, POU5F1, CDKN2B, MMP15, SLC2A11, RASEF, VWCE, KLF6, SLC46A3, PPME1, CDK4, LRIG1, IL17RB, MSC, FBXL4, CTSA, KIF12, KCTD9, CD9, SPTBN5, OSMR, EBI3, CSTB, RASGRF2, CDHR1, ZBTB46, DCDC2, HLA-DOA, ENTREP2, RNF114, ARSK, CD99, SOX6, NEO1, CCDC136, MAPK10, PRR5L, PRDX4, MEOX1, IQCN, DGKI, TINAGL1, PIGV, RIN1, HAUS2, THSD4, PHLPP2, ARK2C, GEM, TRIP13, ATP6V1B2, NCKAP1, ROBO3, PIM1, CRTAC1, EDN2, FAM110B, SP110, FRMPD2, TNFAIP2, PISD, TMEM51, HTRA1, DNHD1, GPRC5A, RGS3, PLA2G15, CRISPLD2, PRICKLE2, ABCC5, ANLN, SATB1, ZHX3, ANKRD1, PLA1A, LCLAT1, RNF44, TST, SHMT1, SLC2A9, CCDC110, DARS2, PPM1H, WDR47, ACTB, CACNB1, CCDC191, CTIF, MT1E, ABHD15, ZSCAN31, ITGB6, PIK3CD, CCDC198, VKORC1L1, SGCD, MGLL, SLCO4A1, RACGAP1, GPI, FAIM, SCARF2, SAE1, SHISA9, TSPAN11, RYR3, IDI1, ARMC8, RB1, DYRK2, TMEM123, DHRS7, PDCD5, TP53BP2, UCN2, FASN, ARID5B, CNDP2, CFL1, ITPK1, PREX2, EHMT2, HCN4, SEMA6C, KCNJ6, CEP70, GATA6, CSPG4, ZMIZ2, YEATS2, ZNF711, LMO4, VXN, TNFRSF11B, ZNF585A, ACACA, PLAU, BAAT, PSEN2, PLPP5, RGS5, ADAMTS16, PIAS3, KIFBP, TTI1, PCMTD2, GYS1, ADAM15, SELENOH, TMED7, SMPDL3B, FSTL3, NPFFR2, GLT8D1, GPC1, NUDT8, LAYN, PDXK, ATP2B1, SCARF1, WNT10B, MLYCD, CTSV, ZNF532, SLITRK4, NBEA, ABHD4, IL7R, TSPYL2, ZBTB18, PDE8B, NUAK2, TUBB2A, ODAPH, RASA2, CCDC6, STARD8, PRPS1, GLIS3, SLC1A3, ASAP2, PIGN, HOXC10, OSGIN1, ZNF528, PTPN12, ABAT, MTARC2, MNMIP1, FKBP11, PRKAR2B, BNC1, SEMA6A, SLN, RBBP7, KCTD3, NSG1, BOLA3, CLDN12, ZKSCAN1, MSN, JARID2, ACTG1, KCNN4, STAC, MBTD1, TLCD2, TRIB1, EPG5, CYP2U1, SYT16, OSBPL5, MAP3K5, KLHL21, RNF217, RAB11FIP3, LAS1L, MYO1C, TSC22D3, COLGALT1, ALS2, CYB5A, MRNIP, MMP19, BDH2, NDRG4, VASP, HDAC9, RCAN3, PDE4B, HKDC1, ESYT1, RIN2, BBC3, CHRD, NLN, SLC67A2, JPT1, CRABP2, TSPAN13, GSR, HDAC5, SMOX, MCHR1, PTGIS, DNAJC3, RAB11FIP1, TSSK4, CPA4, NAGA, STK39, AREG, LPP, ALDH3B1, NHS, ZNF789, TRIP10, SSR3, EFEMP1, ACOT7, TP53INP1, MOAP1, EDA2R, FBXL19, SLC39A10, MALT1, DDX24, RASSF4, SLCO4C1, RBPJ, ANKRD24, GSDME, HMGA2, DCAF6, SH2D5, MAPK1, DERL1, MTMR3, RASL10B, CYP51A1, MUC19, NUP62, PIK3AP1, KCNJ8, VDR, BTN3A1, TNFSF10, SERAC1, SMYD2, PGPEP1, MT2A, CCDC57, CLTRN, PIDD1, TFPI2, DOK1, ORMDL3, FIGN, PCDHGB1, ZNF79, TBC1D1, ABTB2, PLEKHG4B, NTN4, SYTL2, SYNJ2, ZNF195, FLOT1, RAP1B, PRKCA, TSPAN4, SLC16A7, NSDHL, TCP11L1, NDRG2, VGLL3, TSPAN12, ST3GAL4, YWHAH, C1orf116, JAG1, ASTN2, SMIM3, RHEX, CRYAB, NKAIN4, SORCS2, FAT2, FKBP9, RUSC1, MGAT1, GPR132, NICOL1, ZSWIM8, TEAD2, BMAL1, BAMBI, CAST, CTTNBP2, LTBR, NEDD9, NTN1, SC5D, PGM3, IL7, PDGFD, COMTD1, SHROOM2, ERC1, COL14A1, CLIP4, DNM1, PFDN2, MACF1, ELL2, FAH, PEAK1, CDH13, IL23A, DAP, YPEL1, CAMKK2, PICALM, MARF1, ARRDC1, JADE1, DNM1L, RSU1, ESYT2, ADAMTS12, EGLN1, ANKRD6, TNFRSF12A, ASPHD1, IGFN1, SERPINE1, CXCL16, KCNC4, CFL2, SCIN, RUSC2, IGDCC4, DIRAS2, TMEM200A, FGF5, CFLAR, COL4A3, SIGMAR1, CCDC80, ARL15, PCYT2, NEGR1, CLIC4, RIOK3, PLPP2, AK5, MYO9A, MID1, OSBPL1A, IFIT3, PDPN, ITGB8, SLC19A2, FAS, SMC2, SPANXN3, SPOP, EPS15, ETS2, SYT12, DDX47, ANKRD2, RUNX1, LAMB2, RTCA, NASP, USP44, SEPTIN7, FBLIM1, KLHL13, PDE4DIP, THBS2, B3GNT7, ACER2, ITSN1, DIRAS3, SHC2, GDF5, ZNF513, MBD5, NUDT4B, CPPED1, CYP2S1, GDNF, CD74, POU2F2, COL6A3, RHEB, PPP2CB, FEM1C, KCTD4, WDR13, ZSWIM4, ESRP2, LARP6, ZNF384, CTH, TNIK, MARCHF2, SUOX, IER5L, HMGB1, MT1M, SYNGAP1, CA12, PLCB4, CCL2, VPS29, TCF7L1, HMOX1, RAP1GAP, FTH1, TBCD, PEMT, TWSG1, PTPDC1, CTTNBP2NL, PARVA, STX2, KLF11, LMNTD2, LRRN3, OSGIN2, RRP1B, PLK4, STPG1, CARHSP1, UEVLD, TNF, MAP3K12, ANKRD34B, SQSTM1, FUT8, ZNF860, GAS1, PRKRIP1, NEK10, MAP4, TP53, SERPINI1, ASL, WDR1, APOL2, SEC14L6, PGK1, DHCR7, PLEKHA6, SCG5, PYGL, HSPA4L, IRS2, SOX9, PHYH, CNTNAP3B, LYSET, ITPKA, GLUL, LPIN3, ZNF460, COL12A1, NPR3, PADI2, NFKB1, CD40, ATL1, MPZL2, WNT7B, LONRF1, SPP1, SEC23A, CD44, NACAD, USO1, PDLIM3, PLTP, AFF3, MED12, SMAGP, PRICKLE1, DPP4, MYBL2, CENPE, GLO1, ACAT2, GTPBP2, GABARAPL1, SNX7, TMEM178B, BIN3, STAT2, UBN2, TOP6BL, GNPTAB, CCND2, PTPRR, TMOD3, SELENOS, PGM1, GADD45B, DTX3, PALLD, FPR1, IL6ST, SLC48A1, ITPR1, RBMS1, STARD10, TBC1D12, FZD4, FAAH, CHPT1, FLOT2, RASGRP1, DRAM1, CALCOCO1, ABHD2, ETV1, CHST9, ADGRG6, POMP, CLDN4, CASK, STING1, ZNF503, AKR1C3, ENDOG, GNG2, LIF, CAPNS1, UBXN1, NR3C2, FBXL16, MICA, OGFOD1, PPP1R1A, CNIH3, ZNF185, DNAAF9, TUBB4B, SNX3, GULP1, CPNE8, FLNA, OXCT1, RAB17, HIPK2, SCML1, PCDH7, SUN2, ADGRG1, TRAF5, RGMB, FBXL3, HSPB8, NET1, PLCB3, BACE2, MMAB, CTSS, CHAC2, NARF, CALM3, NETO1, CS, MRPL12, CMTM1, FANK1, INF2, DOCK11, TANK, HBP1, UBE2C, ABCC4, SLC16A1, FMO5, SLC2A3, BAG5, SCEL, UTRN, NR1D2, USP54, MAST2, ZNF713, NTM, GADD45A, BANK1, MVK, SOAT1, TMEM217, CAPN2, RFX3, TLE3, PKIB, CMKLR2, CRK, SPATA13, ENTPD4, DRC10, CD177, C2CD3, UBTD1, GPC4, HERC3, ATF5, ADGRB2, RAPGEF3, TMEM43, SRI, TLL2, NTAN1, BORA, PAX8, PITPNM2, EHF, ATG2A, BRCA2, RBM3, ABCC6, PLXNA3, F2RL2, NMNAT3, HIGD1A, NRP1, ACSL3, LGR4, LAMC2, CADM4, TEX2, CERS2, SLC4A7, RRAS, RETREG1, EHD4, ERRFI1, SLC10A3, PPP1R3C, CEMIP2, ERO1B, MYL9, PLEKHJ1, PHLPP1, MBNL1, RNPEPL1, MAPK13, RAB6A, CITED4, TFRC, JMY, DCLK1, DYSF, ST8SIA1, LARP1B, PXYLP1, EBP, SLC38A5, CDKL2, LEF1, MRPS6, WNT5A, EFNB1, LDHA, SLC39A13, STK24, ANXA3, KTN1, WBP1, CYTH3, MICOS10, TGFBI, ZNF516, BTC, CSRP2, CPEB4, CERCAM, FNIP1, KPNA4, SNTA1, IGF2BP3, ZNF469, RDH10, TPD52L1, GBE1, SUGCT, DDIAS, STXBP6, NALCN, PTPRJ, EZR, SLC9D1, IP6K2, ENDOD1, DDIT4, GON7, GASK1B, RGS2, LDB1, PRRG4, DIPK2A, TM4SF1, ADM, SNX24, SLC16A12, ATL3, MAFG, NPAS2, ATP11A, EML1, RHPN1, MAOA, FIBCD1, TPBG, HOMER2, JAM2, MGST1, TCF4, PCNX2, ZMIZ1, MATN2, EGFR, PGBD5, OAF, ACSL1, MAP1B, UBE2Q2, HES1, RPL13A, REEP3, TAX1BP3, TENT5A, IRF6, CYP1B1, NECTIN3, ITGB1BP1, TGFB1I1, HADH, ATP10A, ARHGEF25, SLC1A4, GALNT5, PLEKHG1, HSPH1, PLOD3, SPX, IL15, MGAM, ZNF286A, CDK10, SLC12A8, MCUB, CNTNAP3, STOML1, DCHS1, SINHCAF, ARK2N, UNC5B, NLRP3, TENM4, OSTF1, ARHGAP23, PPARGC1A, CCN3, GCSAM, TNFAIP8, ZSCAN23, SEMA5A, CLCN7, BCAP29, SEMA3E, FADS3, IARS2, TXNDC9, LIMS2, SAA1, FBXO32, PALS1, VEGFA, IL6, NNMT, FAM120A, GRHL3, FADS1, CDK5RAP3, ARSI, DCBLD1, IFI6, LIMS1, CCL20, TRO, KLLN, MTSS1, CSF2, GPR137B, LBH, BOK, ARHGDIB, AMPD2, CDKN2D, ZNF106, ARVCF, PHKB, CYP24A1, DAG1, FGF18, ARHGAP45, SLC30A4, EHHADH, TRIM55, SYBU, ADAM12, ADD1, MAP3K6, CLDN11, GNB4, PFKP, SLC66A3, STX1A, CISD3, TNFRSF21, SRGAP3, TUBB, ELOVL1, PCDH9, NIPSNAP3A, ANKRD44, SAMD12, SBDS, ROCK2, PLP2, MAP6D1, PPP1R13L, LTBP4, RAB42, ABCC9, ANKRD10, C2orf69, MTSS2, MAGEH1, PIK3CB, BTN2A2, BTN3A3, RPL30, SOWAHD, TRIOBP, CRIP2, MAGT1, BEAN1, FDXR, CD47, MYO5B, S100A10, EPPK1, EFHB, SAA2, WASHC4, SHCBP1, DEGS1, AP1M2, PLA2G6, SMIM14, NR2F6, PTPRM, PTBP2, NIBAN1, VCAM1, RUVBL2, PRC1, SLAIN1, EFNA1, ACTR2, XPC, SGPP2, CDKN1C, TPD52, GPC2, ATF3, COL11A2, GRB7, DDHD2, INSIG1, TMBIM1, DPYSL2, WEE1, PYGB, ACTA2, SLC2A12, L3HYPDH, APBB2, TMEM165, WIPF1, LACTB2, CLMN, GPR63, COL5A1, CAT, FLRT2, PDZD7, A4GALT, PCSK7, SESN2, SH3GLB1, HRH1, KBTBD11, ERO1A, CCND3, TIPARP, ASB2, RASSF1, NOG, JUN, CNNM2, TTBK2, ZSCAN2, RAF1, OLFML2A, PTGER4, AKAP19, CPM, NCEH1, LRRC32, PIM3, CHD3, PPA1, EMB, ARFGAP1, SSH3, SMYD3, NRP2, ATP1B1, MAP4K3, ASB1, CST3, TCIM, GIPC1, BAIAP2, LIMD2, NFKBIE, KATNAL1, MYORG, COL4A4, CTSC, AMIGO2, DAZAP2, ZEB2, OLFML2B, LAMA1, ARNT2, CKB, SALL2, CARD19, ICOSLG, CYRIA, ASAP3, LMCD1, EPHB1, FMNL2, PRADC1, ARL4D, IFNGR1, IQGAP1, SGMS1, C21orf91, VDAC2, ATXN7L2, GNPDA1, CFH, TBX3, ACSM3, ZNF610, RANBP17, TNS2, ATP13A2, GGT1, TMEM169, CRY2, PTPN1, FADS2, ISCU, PLEKHH2, SCAMP5, NAA15, ACOT9, TRIM9, MKX, DOCK10, TRAF1, JAG2, MATN3, TRABD2A, PLS3, PARP14, NIPAL3, SUSD6, NBPF11, SULT1C2, RGS9, NPDC1, CLSTN2, KSR1, PAK3, TPRA1, NRBP2, FARP2, TCF7, LYST, MCL1, NLRP1, NIPAL1, LOC102724428, KCNH1, TCF19, ENOSF1, MELK, GAS2L3, TK1, STRA6, EPSTI1, GPRC5C, PDGFRB, GRIN3B, MAF, PSG5, CAVIN1, MERTK, DNMT3B, B3GALNT2, SEPTIN10, TFCP2, MPZL1, DNAH17, ADGRA3, DNAJC15, PER1, USP14, UPRT, ADGRF1, DNAJC22, PGRMC2, ENC1, FAM177A1, ARPC5, MORC4, TERT, DIAPH1, PCDHGA2, LGMN, CD82, QPCT, CDON, CD274, ZFYVE26, MSRB3, LRRFIP2, SRSF2, TRNP1, ETV4, THBD, AOX1, ARHGAP29, PHC1, ALDH2, VGLL4, BARD1, ACAT1, SLC71A2, MALL, KITLG, GOPC, ENTPD6, ANXA11, CBX6, ITGA1, IL4I1, AFG1L, MLLT6, ALDH3A2, CDC42EP3, HAS3, HNF1B, SQOR, KCNJ16, NBEAL2, SREBF2, NPTN, CEMIP, SLC28A3, PRAG1, RAB23, SOWAHB, GSDMB, PON2, BCAT1, CCDC86, PAPSS1, TTK, LDLR, LRRC40, KIF24, H2AJ, ITGA4, IGFBP5, FOXA1, LUM, KLHL24, TRIM5, LIN7A, CHN1, HS3ST3A1, SERPINE2, SPRYD7, BTG1, SMO, AFAP1L2, ADAMTS3, HHAT, SGTB, TLN1, BNIP3, SPINT1, OSBPL7, SANBR, RAB13, RAB4A, SERPINB6, SLC44A2, MLPH, DNASE1L1, ZFP36L2, FAM114A1, PPIF, JAZF1, RHOB, TXN, SLC40A1, ZFTA, MAFF, AGPAT2, RCAN1, PLEC, HOXA3, IL6R, SLC25A26, BEX2, GUCY1A2, RPAIN, CGNL1, SYTL1, ATP13A3, CYB5R3, VANGL2, HCFC2, PLEKHA5, CREG1, PRUNE2, TCTA, DUSP1, ALDH1A1, KYNU, CERS5, HOPX, IRF2, SLC7A14, UBALD2, NCKAP5, NUP98, KLF10, LARGE1, ABI3BP, BDP1, LYPD6, SEC14L1, CYFIP2, RASGRP3, PLA2G4C, TENT4B, LNPK, MUC1, HMGCS1, SHF, PRKAG2, KIAA1217, CD200, DHCR24, SLC35D1, NRCAM, WWC2
Column: srep35671-s2.xls-Supplementary_Table_1-Supplementary_Table_1_List_of_differentially_expressed_genes_identified_from_RNA-seq_in_dexamethasone-treated_human_podocytes
Caption: Supplementary Table 1

Paper: PMC5075905 (part 1 of 2)
